Paper: PMC9540059
Source: Rummagene, which extracts columns of genes from supplementary tables. Genes are given as human symbols even where the study used another organism, and not in the table's order.

Column: 41380_2022_Article_1806.nxml--Gene
Caption: Family, twin, and adoption studies document a complex genetic basis of MDD [**1**]  Key genes linked to major depressive disorder in the most recent genome-wide association study [18]NEGR1DRD2CELF4CCDC71FADS1SPPL3TRAF3LAMB2
Genes (8): CCDC71, NEGR1, DRD2, SPPL3, TRAF3, CELF4, FADS1, LAMB2
